Paper: PMC4846424
Gene lists read by software from the paper's tables and supplementary files (Rummagene). Names were converted to human gene symbols, whatever the organism studied; row order is not kept.

Column: NIHMS747619-supplement-supp_table4.xlsx-Sheet1-Supplementary_Table_4_List_of_primary_antibodies_and_working_dilutions_for_Immunofluorescence_staining_and_flow_cytometry
Caption: **Supplementary videos 1**
Genes (14): ASCL1, CHAT, EDNRB, ISL1, ITGA4, MYH11, NTRK3, PAX3, PHOX2A, RET, SMN1, SOX10, SST, TH

Column: NIHMS747619-supplement-supp_table3.xlsx-Sheet1-Supplementary_Table_3_Top_200_upregulated_transcripts_in_hESC-derived_MNC_day_11_vs_hESC-derived_CNS_day_11
Caption: Supplementary Tables 1-**3**
Genes (113): A2M, ABCA8, ABCB5, ABCC2, ACP5, APOD, ATP10B, BCAN, BCL11A, BHLHE41, BIRC7, C7, CAPN3, CEACAM1, CERKL, CFAP126, CHI3L2, CHRND, COL11A2, CRH, CYP19A1, DCT, DLEU7, DRGX, EMCN, ERBB3, ERMN, ERVW-1, ETS1, FAM184B, FCRLA, FMO1, FOXD2, FOXD3, FSTL5, GALNTL6, GDNF, GJB1, GLB1L3, GLRA2, GPNMB, GPR17, GRAP2, HEY2, HHIP, HNF1A, IGSF10, IL12RB2, IL7, INKA1, INSC, ISL1, ITGA8, KCNJ15, KLHL40, LAT2, LRG1, LRRK2, LRRN4CL, LRTM1, LY96, LZTS1, MCMDC2, MEGF10, MITF, MLANA, NEUROG1, NOTUM, NYX, OAS1, P2RX7, PAX3, PCDH12, PHACTR3, PIK3C2G, PITX2, POU4F1, PPP1R17, PRRX1, PTGDS, PZP, RBBP8NL, RHOJ, ROPN1B, RXRG, S100B, SGCD, SLC34A3, SLC45A2, SLC6A17, SLC9A3, SLCO1C1, SOX10, SP5, SPATA31C1, ST6GALNAC2, SYNC, TBX2, TFAP2A, TFAP2B, TLX3, TMEM117, TMEM171, TMEM204, TMEM215, TP63, TRPM1, TYR, TYRP1, UGT2B7, UNC13C, WDR88, WNT1
